Paper: PMC8798186
Gene lists read by software from the paper's tables and supplementary files (Rummagene). Names were converted to human gene symbols, whatever the organism studied; row order is not kept.

Column: tcr-09-11-6841.nxml--Name
Caption: ****  Top 25 in network string interactions ranked by MCC methodTOP2ACDC20KIAA0101CCNB2NEK2PRC1CENPFTPX2ASPMMELKTYMSECT2IL6MMP9VWFEDN1TIMP1COL1A1SPP1TEKANGPT1CD34CDH5FOSTIMP3
Genes (25): ANGPT1, ASPM, CCNB2, CD34, CDC20, CDH5, CENPF, COL1A1, ECT2, EDN1, FOS, IL6, MELK, MMP9, NEK2, PCLAF, PRC1, SPP1, TEK, TIMP1, TIMP3, TOP2A, TPX2, TYMS, VWF
